Gene lists read by software from the paper's tables and supplementary files (Rummagene). Names were converted to human gene symbols, whatever the organism studied; row order is not kept.

Genes (28): BZW2, CHAC1, CHERP, CHP1, DDX47, DHRS7B, DSCC1, FAM110B, FDX2, GLYCTK, INSIG1, INTS13, ISOC1, KLHL2, LTBP1, MAEA, MAGED4B, NADK2, NUBPL, PCTP, RAB40B, RGPD3, SFT2D2, SNX11, SPIN2B, TIMM17A, TNFSF4, UQCR10
Column: 13046_2025_3588_MOESM1_ESM.pdf-1-Gene_Symbol

Genes (42): ARMC1, ATXN3, CC2D1B, DCTN4, DEK, DUSP3, FKBP1A, FYN, FZD6, IDS, LARP4, LSM14B, MAPKAP1, MEX3D, NAA15, NFS1, NRBP1, PAK2, PALLD, PFKP, PSAP, PSMD1, PSMD11, PSMD2, PTPN18, RAB29, RHOU, RNF38, SAE1, SLC25A25, SLC67A2, SNX9, TBK1, TBL1XR1, TTPAL, UBAP1, ULK1, USP33, VCP, WRAP53, WSB2, YARS1
Column: 13046_2025_3588_MOESM1_ESM.pdf-2-GNPDA1

Genes (42): ACADVL, ADAM9, ATP6V0A1, BSCL2, CA8, CHPF2, CPEB1, CYB5R1, ERO1A, FNDC3A, FNDC3B, GGT1, GIT2, GMFB, GPAT3, KATNAL1, LIMK1, MAFG, MLLT11, MTMR12, NAP1L2, NPLOC4, NUMBL, PCYT1A, PGM2L1, PHF1, PRC1, PSME4, RIMKLA, RPS6KC1, RXRA, SEPTIN2, SFXN5, SLC48A1, SRXN1, TBC1D17, TMEM245, TPM4, TRIM37, TWF1, YES1, YOD1
Column: 13046_2025_3588_MOESM1_ESM.pdf-3-LGALS8

Genes (39): ABCB6, ANXA2, APOL1, ARL2, B4GALNT1, CD68, CHRNA6, CLU, CTSD, CTTN, DGKG, DICER1, DYNC1I1, EGR1, FAM219A, GABARAPL1, GBP3, GIT1, IFI44, IL15RA, KIAA0319, LGALS9C, LRRC8A, MAPK6, MAPRE3, MPZ, MYO5A, NRIP3, OSGIN1, RNASEL, RNF103-CHMP3, SESN3, SLFN12, TEX19, TLR6, TNFRSF8, TUBA4A, UNKL, ZBTB4
Column: 13046_2025_3588_MOESM1_ESM.pdf-4-APOL2

Paper: PMC12723951
